Paper: PMC12467862
Source: Rummagene, which extracts columns of genes from supplementary tables. Genes are given as human symbols even where the study used another organism, and not in the table's order.

Column: biomedicines-13-02087.nxml-Table_2-Gene_Symbol; biomedicines-13-02087.nxml-Table_2-NCBI_Search
Genes (18): ADM, ANXA3, ANXA9, BCAS1, C19orf33, CXCL12, CXXC5, EPAS1, FHL1, KRT80, LGALS3, MUCL1, S100A4, ST3GAL4, SYTL1, TEX19, TNS3, UPK2
